Paper: PMC10926573
Source: Rummagene, which extracts columns of genes from supplementary tables. Genes are given as human symbols even where the study used another organism, and not in the table's order.

Column: 12989_2024_576_MOESM2_ESM.docx-4-Gene_ID
Genes (6): CXCL8 GCLC GCLM ACTB HMOX1 NQO1
